Paper: PMC9763231
Gene lists read by software from the paper's tables and supplementary files (Rummagene). Names were converted to human gene symbols, whatever the organism studied; row order is not kept.

Column: jnnp-2022-329917.nxml--Unnamed_0
Caption: recent reports of causative genes of leukoencephalopathy that were determined using next-generation sequencing in **table 4**  Summary of genetic mutations identified among patients with leukoencephalopathySubjectsTotal patients with mutation, n (%)Patients with CSVD-related gene mutation, n (%)NOTCH3HTRA1ABCC6COL4A1COL4A2TREX1CTSAGLAITM2B
Genes (9): CTSA ABCC6 HTRA1 ITM2B COL4A2 COL4A1 TREX1 NOTCH3 GLA
